Paper: PMC12653872
Gene lists read by software from the paper's tables and supplementary files (Rummagene). Names were converted to human gene symbols, whatever the organism studied; row order is not kept.

Column: ijms-26-11231.nxml-Table_1-TMRs
Genes (13): KLF8 GRHL3 SMAD9 PBX4 RUNX2 PRDM16 PROX1 SREBF1 MAFB SALL4 TEAD4 PLAG1 GLIS3

Column: ijms-26-11231.nxml-Table_2-TMR
Genes (5): BHLHE40 TEAD4 HEY2 GATAD2A PBX4
